Source: Rummagene, which extracts columns of genes from supplementary tables. Genes are given as human symbols even where the study used another organism, and not in the table's order.

Genes (1926): ABAT, ABCA1, ABCB4, ABCC3, ABCC4, ABCC5, ABHD17C, ABO, ABRAXAS1, ABTB2, ACHE, ACKR1, ACKR3, ACOX1, ACP3, ACSL1, ACSL6, ACSM3, ACSS3, ACTA2, ACTG1, ACTN4, ACTR3C, ACTR6, ACVR1C, ACVR2B, ACVRL1, ADA, ADAM12, ADAM15, ADAM20, ADAM23, ADAM28, ADAM9, ADAMTS1, ADAMTS5, ADAMTS6, ADCY10, ADCY3, ADGRA2, ADGRE3, ADGRE5, ADGRG3, ADISSP, ADM, ADORA2A, ADORA3, ADPRH, ADTRP, AEBP1, AFAP1, AGA, AGMAT, AGRN, AGTRAP, AHSP, AIFM2, AJAP1, AK6, AKAP12, AKR1C1, AKR1C3, AKR1E2, ALDH16A1, ALDH1A1, ALDH2, ALDH7A1, ALG14, ALG1L2, ALOX15, ALOX5AP, ALPL, AMACR, AMDHD1, AMN, AMPD3, AMZ1, ANAPC10, ANGPT1, ANK1, ANK3, ANKDD1A, ANKK1, ANKRD16, ANKRD18A, ANKRD22, ANKRD34B, ANKRD36, ANKRD36B, ANKRD55, ANKRD9, ANXA1, ANXA4, AOC1, AP1S3, APOBEC3B, AQP10, AR, ARG1, ARHGAP11A, ARHGAP22, ARHGAP29, ARHGAP31, ARHGEF37, ARK2C, ARL15, ARL17A, ARL17B, ARMC3, ARMH2, ARPP21, ARRDC1, ARRDC4, ARRDC5, ARSD, ARSJ, ARSK, ARVCF, ASAH2, ASAH2B, ASCC2, ASF1B, ASGR2, ASNSD1, ATAD5, ATG10, ATL1, ATOSB, ATP13A4, ATP23, ATP5MJ, ATP6V1A, ATP6V1G1, ATP7B, ATP8A2, ATP9A, B2M, B3GALNT2, B3GALT2, B3GAT1, B3GNT8, B4GALNT3, B4GALT3, B4GALT5, B4GALT6, BAIAP2, BAIAP3, BARD1, BASP1, BATF3, BBS12, BCAT1, BCL2A1, BCL2L1, BCR, BDH2, BEND2, BEX2, BHLHE40, BHLHE41, BLOC1S2, BLVRB, BMAL2, BMPR1A, BNC2, BOK, BPI, BRICD5, BRIP1, BSG, BTNL3, BTNL8, BTNL9, C10orf105, C12orf57, C12orf60, C12orf75, C14orf132, C16orf54, C17orf67, C17orf75, C1D, C1QA, C1QTNF3, C1orf122, C1orf159, C21orf91, C3, C3AR1, C4BPA, C4orf50, C9orf72, CA13, CA2, CA8, CACHD1, CACNA1H, CACNA1I, CACNG6, CADM1, CALCOCO2, CALCRL, CALD1, CALM3, CAMK1D, CAMKK1, CAPN1, CAPN12, CAPN15, CAPS2, CARM1, CARMIL1, CARNS1, CASP3, CAVIN3, CBR3, CCDC122, CCDC144A, CCDC163, CCDC167, CCDC180, CCDC24, CCDC28A, CCDC50, CCDC7, CCDC9B, CCHCR1, CCL3, CCL3L3, CCL4, CCL4L2, CCN3, CCNB1, CCND1, CCR1, CCR10, CCR2, CCR3, CCR7, CCRL2, CCS, CCZ1, CD101, CD109, CD14, CD151, CD160, CD163, CD1A, CD1C, CD1D, CD200, CD248, CD300H, CD300LD, CD36, CD37, CD69, CD70, CD72, CD79B, CD80, CD82, CD83, CD8B2, CD93, CDADC1, CDC34, CDC42EP1, CDC42EP4, CDC50B, CDCA2, CDCP1, CDH1, CDH2, CDKN1A, CDKN1C, CDKN2B, CDO1, CEBPB, CEBPD, CELSR3, CENPE, CENPF, CENPI, CENPP, CENPQ, CENPU, CEP112, CEP170B, CERCAM, CFAP161, CFAP45, CFD, CFH, CFP, CHCHD10, CHCHD5, CHD1L, CHI3L2, CHIT1, CHL1, CHLSN, CHMP5, CHN1, CHPT1, CHST13, CHST15, CHST7, CIDEB, CKAP2L, CKAP4, CLCN4, CLDN23, CLDN5, CLEC10A, CLEC12A, CLEC12B, CLEC1B, CLEC2B, CLEC4C, CLEC4D, CLEC4F, CLEC5A, CLEC9A, CLIC4, CLMB, CLN6, CLSTN3, CLYBL, CMBL, CMKLR1, CMPK2, CNIH3, CNKSR3, CNR1, CNTNAP1, CNTNAP2, CNTNAP3B, CNTNAP3C, COBLL1, COL13A1, COL18A1, COL19A1, COL4A3, COL4A4, COL5A3, COL6A1, COL6A2, COL6A3, COL8A2, COL9A2, COLGALT2, COLQ, COMMD6, COMMD7, COMMD8, COQ8A, CORIN, CORO6, COX14, COX7B, COX7C, COXFA4, CPA3, CPA5, CPAMD8, CPD, CPEB2, CPNE4, CPNE5, CR1, CRACDL, CRELD2, CRIM1, CRIP2, CRIP3, CRISP3, CRISPLD2, CRYBG2, CSF2RB, CSGALNACT1, CSMD1, CSNK1G3, CSRNP1, CST3, CSTA, CSTB, CTH, CTLA4, CTSB, CTSE, CTSH, CTSK, CUEDC1, CUX2, CXCL10, CXCL16, CXCL5, CXCL8, CXCR6, CXXC5, CYB561, CYP27A1, CYP4F12, CYP4V2, DAAM2, DACT1, DAPK1, DAPK3, DBNDD1, DCHS1, DCLK2, DDO, DDR1, DDTL, DDX11, DDX3Y, DDX60L, DEFA3, DENND5B, DEPDC1B, DGAT2, DGCR2, DGKQ, DHRS12, DHX32, DIP2A, DIP2C, DISC1, DLAT, DLG5, DMD, DMXL2, DNAAF11, DNAH10, DNAH17, DNAH8, DNAJA1, DNAJA4, DNAJB4, DNAJB5, DNAJC15, DNAJC28, DNAJC5, DOK4, DOK7, DPCD, DPY30, DQX1, DRAXIN, DRC9, DRICH1, DSC2, DSEL, DSP, DTHD1, DTX1, DTX4, DUSP2, DUSP5, DUSP8, DUT, DYNC1LI1, DYNLT3, DYRK3, DZIP3, E2F2, EBF1, EBPL, ECE1, ECHDC3, EEF1AKMT1, EEF1AKMT3, EFCAB13, EFCAB7, EFEMP2, EFNA5, EFNB1, EGR1, EHD1, EHD4, EHHADH, EIF1AX, EIF1AY, EIF2AK1, EIF2S3, EIF4EBP1, EMID1, EMILIN1, EML6, EMP1, ENAH, ENO1, ENOSF1, ENPP3, EOMES, EPAS1, EPB41L4A, EPHA1, EPHA2, EPHB2, EPHB4, EPPK1, EPS8L2, ERAP2, ERBB2, ERCC6L, EREG, ERGIC1, ERH, ERICH1, ERMAP, ERO1A, ERV3-1, ESAM, ESPN, ESR1, ETS2, ETV7, EVA1B, EVI2A, EVI5L, EVPL, F12, F2RL1, FAAH, FAAH2, FAAP24, FADS2, FAM111B, FAM114A1, FAM117A, FAM124B, FAM131B, FAM153A, FAM167A, FAM184A, FAM20C, FAM221A, FAM229B, FAM24B, FAM89A, FAN1, FAR2, FAT1, FAT4, FAXDC2, FBLN2, FBLN5, FBLN7, FBN1, FBP1, FBXL16, FBXO9, FCAR, FCER1A, FCER2, FCGBP, FCGR1A, FCGR2B, FCRL2, FCRL6, FCRLA, FEM1C, FES, FFAR2, FFAR3, FGF9, FGFR1, FGFR2, FGFRL1, FGGY, FGR, FHAD1, FHIP1A, FHIT, FHL3, FIS1, FKBP5, FKBP8, FKBP9, FLNA, FLNB, FLOT1, FLT1, FLT3, FLT4, FLVCR2, FLYWCH1, FMN1, FOLR2, FOLR3, FOXJ1, FPR1, FPR2, FPR3, FRMD3, FRRS1, FSCN1, FSD1, FSIP2, FUT7, FXYD2, FXYD6, FZD5, G0S2, GAA, GALNT14, GALNT5, GALNT8, GAMT, GAPDH, GAPT, GAS2L1, GAS6, GAS7, GATA1, GATA2, GATM, GBP5, GBP6, GBP7, GCAT, GCOM1, GCSAML, GDF7, GDPD5, GET1, GFOD2, GFPT2, GGA1, GGT1, GGTA1, GHRL, GIMAP4, GIPC3, GJB6, GJC2, GLB1L2, GLCCI1, GLDC, GLIPR1, GLIPR1L2, GLIS3, GLRA3, GLRX, GLRX5, GNA12, GNA15, GNAL, GNB2, GNG10, GNLY, GOLGA6L9, GOLGA8B, GOLGA8N, GOLGA8S, GOLM1, GON7, GPAT2, GPATCH11, GPM6A, GPR146, GPR15, GPR157, GPR162, GPR19, GPR27, GPR34, GPR55, GPR65, GPR75, GPR82, GPR84, GPT2, GRAMD1C, GRB10, GRHL1, GRIK4, GRINA, GRN, GSDMA, GSKIP, GSTM1, GSTM3, GSTP1, GTF2H2, GTSE1, GUCD1, GUCY1A1, GUCY1B1, GYPE, GZMA, GZMH, GZMK, GZMM, H1-0, H1-4, H2AC25, H2AC4, H2BC26, H2BC4, H4C1, H4C11, H4C13, H4C2, H4C3, HACL2, HAGH, HAUS1, HAVCR1, HBB, HBD, HBEGF, HBG1, HBM, HBQ1, HCAR3, HDAC10, HDC, HDGF, HDGFL2, HDX, HEATR3, HEATR6, HEPACAM2, HEPH, HES4, HEY1, HHAT, HIC1, HIGD1A, HILPDA, HINT1, HIP1, HLA-C, HLA-DQA1, HLA-DQA2, HLA-DQB1, HLA-DQB2, HLA-DRB1, HLA-DRB5, HLA-G, HMBS, HMOX1, HORMAD1, HOXB3, HOXB4, HP, HPGD, HPRT1, HRK, HSF5, HSP90AA1, HSPA1A, HSPA1B, HSPE1, HSPG2, HTRA4, HYAL2, HYOU1, ICAM1, IDO1, IER3, IER5L, IFITM3, IFNLR1, IFT140, IFT70B, IGF2BP2, IGFBP2, IGFBP3, IGLL5, IGSF11, IKBIP, IL12RB2, IL13RA1, IL18RAP, IL1B, IL1R1, IL1R2, IL1RAP, IL1RN, IL23R, IL31RA, IL32, IL33R, IL3RA, IL5RA, IL9R, IMPA2, ING2, INHBB, INPP4B, IQCE, IQSEC3, IRAG1, IRAK1BP1, IRAK2, IRF6, IRF8, ISM1, ISOC1, ISOC2, ISYNA1, ITGA1, ITGA3, ITGA9, ITGAD, ITGAM, ITGB2, ITGB3, ITGB4, ITGB8, ITLN1, ITM2C, ITPA, ITSN1, JADE3, JAKMIP1, JAKMIP3, JAM3, JHY, JOSD2, JUN, JUNB, JUP, KANK1, KANSL1, KAZN, KBTBD3, KCNC4, KCNE1, KCNG1, KCNH2, KCNH8, KCNIP2, KCNK10, KCNK17, KCNMB4, KCNN4, KDM5C, KDM5D, KDM6A, KIAA0319, KIAA0513, KIAA1586, KIAA2013, KIF11, KIF16B, KIF18A, KIF19, KIF4A, KIR2DL3, KIR2DL4, KIR2DS4, KIR3DL2, KIT, KLC3, KLF1, KLHDC7B, KLHDC8B, KLHL25, KLHL33, KLRB1, KLRC1, KLRC2, KLRC3, KLRC4, KLRF1, KLRK1, KMT5C, KNDC1, KNL1, KRABD2, KREMEN1, KRT1, KRT5, KRT72, KRT73, KRT8, KYNU, LACTB2, LAIR2, LAMA2, LAP3, LASP1NB, LCN10, LDLR, LEAP2, LEKR1, LEP, LEPR, LFNG, LGALS1, LGALS2, LGALS9, LGALS9C, LGMN, LILRA4, LILRA5, LILRA6, LILRB2, LILRB4, LIMS2, LIN7A, LIPC, LIPN, LMNA, LMOD1, LOC102724594, LOC122455342, LOC122539214, LONRF2, LPAR1, LPAR3, LPAR6, LPL, LRFN2, LRG1, LRGUK, LRMDA, LRP3, LRP5, LRP6, LRRC23, LRRC25, LRRC37A, LRRC37A3, LRRC7, LRRC75A, LRRCC1, LRRN1, LRRN3, LSP1, LSS, LTA4H, LTB4R, LTBP2, LTF, LTK, LY96, LYNX1, LYPD2, LYVE1, MACC1, MACROD2, MADCAM1, MAEA, MAF, MANEA, MAP10, MAP1A, MAP1LC3A, MAP2, MAP2K3, MAP3K10, MAP3K13, MAP3K20, MAP3K6, MAP3K7CL, MAP7D2, MAPDA, MAPRE3, MARCHF2, MARCHF8, MARCKS, MASTL, MCC, MCEMP1, MCRIP2, MDGA1, MDM2, MERTK, METRN, MFN2, MFSD2A, MFSD2B, MGAM, MGAM2, MGAT3, MGMT, MICA, MICAL3, MICU3, MID2, MILR1, MINAR1, MKI67, MKNK1, MKRN1, MKRN3, MLC1, MMD, MME, MMEL1, MMP14, MMP25, MMP28, MMP8, MMP9, MOK, MON1B, MOXD1, MPC1, MPIG6B, MPZ, MPZL2, MPZL3, MRC1, MRC2, MRM1, MRPL22, MRPL47, MRPL50, MRPL54, MRPS21, MRPS6, MS4A14, MS4A2, MS4A3, MS4A7, MSR1, MSRB3, MT2A, MTCL1, MTHFR, MTLN, MTNAP1, MTRF1L, MUL1, MVB12B, MX1, MXRA7, MXRA8, MYADM, MYB, MYBBP1A, MYCL, MYH9, MYL4, MYL9, MYO10, MYO16, MYO1B, MYO1D, MYO1E, MYO3B, MYO5C, MYO6, MYO7A, MYO7B, MYOM1, MYOM2, MYZAP, MZB1, N4BP3, NAAA, NAALADL1, NAPSA, NAT14, NATD1, NAV3, NBEA, NBPF26, NBPF3, NBPF8, NCAPG, NCF1, NDN, NDST1, NDUFA5, NDUFAF4, NDUFB3, NDUFS4, NEB, NECAB2, NECTIN2, NEDD4L, NEGR1, NEK3, NEK6, NEO1, NETO1, NFE2L3, NFIB, NFIX, NFKB2, NFKBIA, NFXL1, NFYB, NHS, NHSL3, NIBAN2, NINJ2, NINL, NIPAL1, NIPSNAP3A, NKX3-1, NLRP2, NLRP3, NLRP6, NLRP7, NME3, NMRK1, NOC4L, NOD2, NOL3, NOTCH2NLA, NOTCH4, NPAS2, NPDC1, NPIPB13, NPIPB15, NPIPB2, NPR3, NPTXR, NQO2, NR2F6, NRBP2, NRCAM, NRIP3, NRN1, NRP1, NRXN1, NRXN3, NSG1, NSMF, NSUN7, NT5C3B, NT5DC3, NT5E, NTPCR, NTRK1, NUAK1, NUDT12, NUDT6, NUDT7, NUF2, NUGGC, OLFM1, OLFM4, OLIG1, OLIG2, OPLAH, OR2AK2, OR2I1, OR2L2, OR2L5, OR2W3, ORM1, OSBP2, OSBPL10, OSBPL1A, OSBPL5, OSBPL6, OVGP1, P2RX5, P2RY11, P2RY2, PADI2, PALLD, PAM, PANK1, PAQR6, PARD3B, PCBP3, PCDH1, PCDH9, PCDHGA10, PCDHGA11, PCDHGA5, PCDHGA6, PCDHGB4, PCDHGB6, PCGF3, PCGF6, PCMTD1, PCSK1N, PDCD1, PDE8B, PDE9A, PDGFC, PDGFRB, PDIA5, PDK4, PDLIM1, PDPR, PDZK1IP1, PEG10, PELI3, PERP, PEX6, PF4V1, PFAS, PFDN5, PGAM1, PGAP6, PGD, PGM2L1, PGM5, PHACTR1, PHACTR4, PHF24, PHLDB2, PHLDB3, PI16, PIAS3, PICK1, PIGC, PIGK, PIK3AP1, PIK3R3, PIM3, PITHD1, PIWIL4, PKD1L1, PKIG, PLA2G4C, PLA2G7, PLAG1, PLAU, PLB1, PLCH1, PLCXD1, PLD2, PLD3, PLD4, PLEC, PLEKHA6, PLEKHG5, PLEKHG7, PLEKHH2, PLGLB1, PLGLB2, PLIN4, PLIN5, PLK3, PLOD1, PLOD2, PLPP3, PLS1, PLVAP, PLXNA4, PLXND1, PM20D1, PMAIP1, PMFBP1, PNMA3, PNPLA1, PNPLA4, POC5, PODN, POLE2, POLR1D, POLR2G, POLR2K, POLR3K, POMC, POR, POU2AF1, PPARGC1A, PPBP, PPDPF, PPFIA3, PPFIA4, PPFIBP1, PPIP5K2, PPM1F, PPM1H, PPM1J, PPM1N, PPP1R9A, PPP2R3A, PPP2R3C, PPP4R4, PRCD, PRDM5, PRDX5, PRDX6, PRELID2, PREX1, PRICKLE2, PRKAB2, PRKAR1B, PRKG1, PRKX, PRLR, PROCR, PROK2, PROS1, PROSER2, PRR29, PRSS21, PRSS23, PRSS33, PRSS57, PRUNE2, PRXL2A, PRXL2B, PSD4, PSRC1, PTAFR, PTCRA, PTGDR, PTGDR2, PTGDS, PTGER3, PTGES3, PTGIR, PTGR2, PTGS2, PTPN13, PTPRF, PTPRG, PTPRM, PTPRN2, PTPRS, PUDP, PVALB, PVR, QRICH2, QTGAL, RAB11FIP1, RAB11FIP5, RAB20, RAB34, RAB36, RAD51AP1, RAD51C, RAMP1, RANBP10, RAP1GAP, RARA, RASSF6, RBAK, RBFA, RBM11, RBM38, RBM44, RBPMS2, RCN1, RCN2, RCSD1, REELD1, REEP1, REEP6, RELB, RELL1, REPS2, RESF1, RETN, RFK, RGPD2, RGPD8, RGS1, RGS10, RGS9, RHAG, RHBDD2, RHBDD3, RHD, RHEX, RHOB, RHOBTB1, RHOBTB3, RHOC, RILP, RIMS3, RNASE2, RNASE3, RNF11, RNF141, RNF150, RNF152, RNF175, RNF182, RNF212, RNF217, RNPEP, ROBO1, RORC, RPH3A, RPL10, RPL13, RPL23, RPL26, RPL27, RPL31, RPL35, RPL39, RPL41, RPL7, RPL9, RPP21, RPP25, RPS10, RPS15A, RPS17, RPS24, RPS27, RPS28, RPS29, RPS3A, RPS4X, RPS4Y1, RPS6KA2, RPS7, RRM2, RRP12, RRS1, RSL24D1, RSPH14, RSPH3, RTKN2, RTL8A, RTN1, RTN2, RUBCNL, RUNDC3A, RUNDC3B, RUSC2, RYR3, S100A10, S100A12, S100B, S100P, S1PR3, SACK1D, SACK1F, SACK1G, SALL2, SAMD10, SAMD12, SAPCD2, SARDH, SASH1, SAT1, SCAMP5, SCARA5, SCARB1, SCARF1, SCCPDH, SCGB3A1, SCIMP, SCN3A, SCN7A, SCN8A, SCN9A, SCOC, SCUBE3, SDC2, SDC4, SDK1, SDK2, SEC31B, SECTM1, SELENOK, SEMA3A, SEMA3C, SEMA6B, SEMA7A, SEMG1, SEPTIN2, SERPINB2, SERPINB8, SERPINB9, SERPINF1, SERPINF2, SERPING1, SERPINI1, SERTAD3, SETD9, SFRP5, SGCB, SGCD, SGCE, SGIP1, SGSM1, SH2B2, SH2D1A, SH2D1B, SH3PXD2A, SH3PXD2B, SH3RF3, SH3TC1, SH3TC2, SHCBP1, SHISA5, SHLD3, SHMT1, SHROOM1, SHROOM4, SHTN1, SIAH2, SIDT2, SIGLEC1, SIGLEC10, SIGLEC12, SIGLEC14, SIGLEC16, SIGLEC6, SIGLEC7, SIGLEC8, SIGLEC9, SIPA1, SIPA1L2, SIRAL2, SIRT6, SKAP2, SKIL, SLAMF1, SLAMF8, SLC12A3, SLC12A7, SLC14A1, SLC15A3, SLC16A14, SLC16A4, SLC18A2, SLC1A5, SLC1A7, SLC22A1, SLC22A16, SLC22A23, SLC22A4, SLC25A29, SLC26A8, SLC28A3, SLC29A1, SLC2A14, SLC2A3, SLC2A5, SLC2A6, SLC30A4, SLC31A1, SLC35A1, SLC35E3, SLC38A11, SLC38A5, SLC39A3, SLC45A3, SLC46A1, SLC48A1, SLC49A3, SLC4A1, SLC4A10, SLC4A4, SLC5A2, SLC60A1, SLC67A1, SLC68A1, SLC6A12, SLC6A19, SLC6A9, SLC71A2, SLC75A1, SLC7A11, SLC7A5, SLC7A8, SLFN14, SLITRK5, SMAD1, SMAP2, SMARCB1, SMC1A, SMCO4, SMG5, SMIM1, SMIM3, SMIM5, SMOX, SMPD2, SMPD3, SMPDL3A, SMTN, SNCA, SNED1, SNN, SNRPG, SNTG2, SNX21, SNX25, SNX4, SOBP, SOCS3, SORBS2, SORCS3, SOX13, SOX5, SPACA6, SPAG1, SPAG17, SPATA18, SPATA20, SPATA33, SPATA6L, SPATS2L, SPHK1, SPIB, SPINT1, SPMIP8, SPNS3, SPON1, SPON2, SPP1, SPRY1, SPRY3, SPTB, SPTBN5, SPTLC3, SPTSSB, SQLE, SRC, SRGAP2, SS18L2, SSBP3, ST14, ST18, ST3GAL6, ST6GALNAC1, ST6GALNAC2, ST6GALNAC4, STAB1, STAP1, STARD10, STEAP3, STON2, STOX1, STRADB, STS, STT3B, STXBP4, SULF2, SULT1A1, SULT1A2, SUOX, SUPT3H, SYCP2, SYCP2L, SYDE2, SYK, SYN3, SYNM, SYNPO, SYNPO2, SYT17, TACC3, TAF6L, TAF7, TAF9, TAF9B, TAFA1, TAFA2, TAGLN, TAMALIN, TAS1R3, TAS2R43, TBC1D12, TBC1D30, TBC1D4, TBKBP1, TBXA2R, TCAP, TCEAL4, TCF4, TCL1A, TCN1, TCN2, TDRD9, TDRP, TECPR1, TEK, TEKTIP1, TENM4, TET1, TEX30, TFCP2L1, TFPI, TFR2, TG, TGM3, THAP2, THAP9, THBS1, THEMIS2, THNSL2, THOC6, THSD7A, TIFA, TIFAB, TIMP1, TJP2, TLCD2, TLR2, TMA7, TMC4, TMEM120A, TMEM121B, TMEM126A, TMEM126B, TMEM143, TMEM156, TMEM164, TMEM169, TMEM176A, TMEM176B, TMEM177, TMEM200A, TMEM204, TMEM231, TMEM272, TMEM38A, TMEM45B, TMEM50B, TMEM51, TMEM79, TMEM9, TMEM98, TMIGD2, TMOD1, TMPRSS3, TMPRSS9, TMSB4Y, TMTC1, TMUB1, TNF, TNFAIP2, TNFAIP3, TNFRSF13B, TNFRSF21, TNFSF15, TNIP3, TNNT1, TNS1, TNS3, TOM1, TOMM34, TOP1MT, TOP2A, TOX, TP53I11, TPM1, TPPP3, TPST1, TRABD, TRAK2, TRAPPC2B, TRAPPC3L, TRIM40, TRIM45, TRIM58, TRIM59, TRIM64B, TRIM66, TRIM7, TRIM9, TRNP1, TRPC3, TRPC6, TRPM6, TSC22D3, TSHZ2, TSPAN5, TSPEAR, TSPYL5, TTC16, TTC24, TTC28, TTC33, TTC34, TTC9, TTLL4, TTLL7, TUBB6, TXLNG, TXNDC16, TXNRD2, U2AF1, UAP1L1, UBA1, UBASH3A, UBXN6, ULK4, UNC45B, UNC93B1, UPB1, UPF3A, USP10, USP9Y, UTS2, UTY, UVSSA, VANGL1, VASH1, VBP1, VENTX, VEPH1, VIM, VIPR1, VIPR2, VNN1, VRK1, VSIG10, VSIG4, VSTM1, VWA5A, VWCE, WASF3, WASHC1, WDR17, WDR41, WDR76, WDR81, WFIKKN1, WHRN, WIPI1, WLS, WNT5B, WWC2, WWP1, XAB2, XCL1, XCL2, XK, XKR9, XRCC2, XXYLT1, XYLB, YEATS4, ZBED8, ZBTB32, ZBTB42, ZBTB47, ZC3H12A, ZC3HAV1L, ZCCHC10, ZFP28, ZFP57, ZFX, ZFY, ZGRF1, ZMAT4, ZMYND15, ZNF100, ZNF107, ZNF132, ZNF135, ZNF138, ZNF14, ZNF154, ZNF155, ZNF16, ZNF19, ZNF208, ZNF213, ZNF229, ZNF253, ZNF256, ZNF257, ZNF300, ZNF334, ZNF33B, ZNF34, ZNF354A, ZNF366, ZNF396, ZNF418, ZNF429, ZNF442, ZNF461, ZNF469, ZNF470, ZNF471, ZNF486, ZNF502, ZNF506, ZNF525, ZNF532, ZNF548, ZNF557, ZNF582, ZNF600, ZNF606, ZNF607, ZNF610, ZNF626, ZNF641, ZNF658, ZNF66, ZNF665, ZNF667, ZNF677, ZNF681, ZNF683, ZNF703, ZNF71, ZNF710, ZNF714, ZNF727, ZNF737, ZNF749, ZNF761, ZNF763, ZNF774, ZNF787, ZNF80, ZNF804A, ZNF814, ZNF823, ZNF827, ZNF835, ZNF85, ZNF860, ZNF90, ZNG1B, ZNG1C, ZNG1E, ZNG1F, ZNHIT3, ZNRF2, ZRSR2, ZSCAN18, ZSCAN23, ZSWIM5
Column: 41598_2020_62801_MOESM7_ESM.xlsx-Hgb_counts_included-GeneId
Caption: C1 and C2 with RZG and Globin-Zero, respectively (Supplementary Fig. S4 and Supplementary Table **S6**)  Supplementary Table S6

Genes (1932): ABAT, ABCA1, ABCB4, ABCC3, ABCC4, ABCC5, ABHD17C, ABO, ABRAXAS1, ABTB2, ACHE, ACKR1, ACKR3, ACOX1, ACP3, ACSL1, ACSL6, ACSM3, ACSS3, ACTA2, ACTG1, ACTL10, ACTN4, ACTR3C, ACTR6, ACVR1C, ACVR2B, ACVRL1, ADA, ADAM12, ADAM15, ADAM20, ADAM23, ADAM28, ADAM9, ADAMTS1, ADAMTS5, ADAMTS6, ADCY10, ADCY3, ADGRA2, ADGRE3, ADGRE5, ADGRG3, ADISSP, ADM, ADORA2A, ADORA3, ADPRH, ADTRP, AEBP1, AFAP1, AGA, AGMAT, AGRN, AGTRAP, AHSP, AIFM2, AJAP1, AK6, AKAP12, AKR1C1, AKR1C3, AKR1E2, ALDH16A1, ALDH1A1, ALDH2, ALDH7A1, ALG14, ALG1L2, ALOX15, ALOX5AP, ALPL, AMACR, AMDHD1, AMN, AMPD3, AMZ1, ANAPC10, ANGPT1, ANK1, ANK3, ANKDD1A, ANKK1, ANKRD16, ANKRD18A, ANKRD22, ANKRD34B, ANKRD36, ANKRD36B, ANKRD55, ANKRD9, ANXA1, ANXA4, AOC1, AP1S3, APOBEC3B, AQP10, AR, ARG1, ARHGAP11A, ARHGAP22, ARHGAP29, ARHGAP31, ARHGEF37, ARK2C, ARL15, ARL17A, ARL17B, ARMC3, ARMH2, ARPP21, ARRDC1, ARRDC4, ARRDC5, ARSD, ARSJ, ARSK, ARVCF, ASAH2, ASAH2B, ASCC2, ASF1B, ASGR2, ASNSD1, ATAD5, ATG10, ATL1, ATOSB, ATP13A4, ATP23, ATP5MJ, ATP6V1A, ATP6V1G1, ATP7B, ATP8A2, ATP9A, B2M, B3GALNT2, B3GALT2, B3GAT1, B3GNT8, B4GALNT3, B4GALT3, B4GALT5, B4GALT6, BAIAP2, BAIAP3, BARD1, BASP1, BATF3, BBS12, BCAT1, BCL2A1, BCL2L1, BCR, BDH2, BEND2, BEX2, BHLHE40, BHLHE41, BLOC1S2, BLVRB, BMAL2, BMPR1A, BNC2, BOK, BPI, BRICD5, BRIP1, BSG, BTNL3, BTNL8, BTNL9, C10orf105, C12orf57, C12orf60, C12orf75, C14orf132, C16orf54, C17orf67, C17orf75, C1D, C1QA, C1QTNF3, C1orf122, C1orf159, C21orf91, C3, C3AR1, C4BPA, C4orf50, C9orf72, CA13, CA2, CA8, CACHD1, CACNA1H, CACNA1I, CACNG6, CADM1, CALCOCO2, CALCRL, CALD1, CALM3, CAMK1D, CAMKK1, CAPN1, CAPN12, CAPN15, CAPS2, CARM1, CARMIL1, CARNS1, CASP3, CAVIN3, CBR3, CCDC122, CCDC144A, CCDC163, CCDC167, CCDC180, CCDC24, CCDC28A, CCDC50, CCDC7, CCDC9B, CCHCR1, CCL3, CCL3L3, CCL4, CCL4L2, CCNB1, CCND1, CCR1, CCR10, CCR2, CCR3, CCR7, CCRL2, CCS, CCZ1, CD101, CD109, CD14, CD151, CD160, CD163, CD1A, CD1C, CD1D, CD200, CD248, CD300LD, CD36, CD37, CD69, CD70, CD72, CD79B, CD80, CD82, CD83, CD8B2, CD93, CDADC1, CDC34, CDC42EP1, CDC42EP4, CDC50B, CDCA2, CDCP1, CDH1, CDH2, CDKN1A, CDKN1C, CDKN2B, CDO1, CEBPB, CEBPD, CELSR3, CENPE, CENPF, CENPI, CENPP, CENPQ, CENPU, CEP112, CEP170B, CERCAM, CFAP161, CFAP45, CFD, CFH, CFP, CHCHD10, CHCHD5, CHD1L, CHI3L2, CHIT1, CHL1, CHLSN, CHMP5, CHN1, CHPT1, CHST13, CHST15, CHST7, CIDEB, CKAP2L, CKAP4, CLCN4, CLDN23, CLDN5, CLEC10A, CLEC12A, CLEC12B, CLEC1B, CLEC2B, CLEC4C, CLEC4D, CLEC4F, CLEC5A, CLEC9A, CLIC4, CLMB, CLN6, CLSTN3, CLYBL, CMBL, CMKLR1, CMPK2, CNIH3, CNKSR3, CNR1, CNTNAP1, CNTNAP2, CNTNAP3B, COBLL1, COL13A1, COL18A1, COL19A1, COL4A3, COL4A4, COL5A3, COL6A1, COL6A2, COL6A3, COL8A2, COL9A2, COLGALT2, COLQ, COMMD6, COMMD7, COMMD8, COQ8A, CORIN, CORO6, COX14, COX7B, COX7C, COXFA4, CPA3, CPA5, CPAMD8, CPD, CPEB2, CPNE4, CPNE5, CR1, CRACDL, CRELD2, CRIM1, CRIP2, CRIP3, CRISP3, CRISPLD2, CRYBG2, CSF2RB, CSGALNACT1, CSMD1, CSNK1G3, CSRNP1, CST3, CSTA, CSTB, CTH, CTLA4, CTSB, CTSE, CTSH, CTSK, CUEDC1, CUX2, CXCL10, CXCL16, CXCL5, CXCL8, CXCR6, CXXC5, CYB561, CYP27A1, CYP2D7, CYP4F12, CYP4V2, DAAM2, DACT1, DAPK1, DAPK3, DBNDD1, DCHS1, DCLK2, DDO, DDR1, DDTL, DDX11, DDX3Y, DDX60L, DEFA3, DENND5B, DEPDC1B, DGAT2, DGCR2, DGKQ, DHRS12, DHX32, DIP2A, DIP2C, DISC1, DLAT, DLG5, DMD, DMXL2, DNAAF11, DNAH10, DNAH17, DNAH8, DNAJA1, DNAJA4, DNAJB4, DNAJB5, DNAJC15, DNAJC28, DNAJC5, DOK4, DOK7, DPCD, DPY30, DQX1, DRAXIN, DRC9, DRICH1, DSC2, DSEL, DSP, DTHD1, DTX1, DTX4, DUSP2, DUSP5, DUSP8, DUT, DYNC1LI1, DYNLT3, DYRK3, DZIP3, E2F2, EBF1, EBPL, ECE1, ECHDC3, EEF1AKMT1, EEF1AKMT3, EFCAB13, EFCAB7, EFEMP2, EFNA5, EFNB1, EGR1, EHD1, EHD4, EHHADH, EIF1AX, EIF1AY, EIF2AK1, EIF2S3, EIF4EBP1, EMID1, EMILIN1, EML6, EMP1, ENAH, ENO1, ENOSF1, ENPP3, EOMES, EPAS1, EPB41L4A, EPHA1, EPHA2, EPHB2, EPHB4, EPPK1, EPS8L2, ERAP2, ERBB2, ERCC6L, EREG, ERGIC1, ERH, ERICH1, ERMAP, ERO1A, ERV3-1, ESAM, ESPN, ESR1, ETS2, ETV7, EVA1B, EVI2A, EVI5L, EVPL, F12, F2RL1, F8A1, FAAH, FAAH2, FAAP24, FADS2, FAM111B, FAM114A1, FAM117A, FAM124B, FAM131B, FAM153A, FAM167A, FAM184A, FAM20C, FAM221A, FAM229B, FAM24B, FAM89A, FAN1, FAR2, FAT1, FAT4, FAXDC2, FBLN2, FBLN5, FBLN7, FBN1, FBP1, FBXL16, FBXO9, FCAR, FCER1A, FCER2, FCGBP, FCGR1A, FCGR2B, FCRL2, FCRL6, FCRLA, FEM1C, FES, FFAR2, FFAR3, FGF9, FGFR1, FGFR2, FGFRL1, FGGY, FGR, FHAD1, FHIP1A, FHIT, FHL3, FIS1, FKBP5, FKBP8, FKBP9, FLNA, FLNB, FLOT1, FLT1, FLT3, FLT4, FLVCR2, FLYWCH1, FMN1, FOLR2, FOLR3, FOXJ1, FPR1, FPR2, FPR3, FRMD3, FRRS1, FSCN1, FSD1, FSIP2, FUT7, FXYD2, FXYD6, FZD5, G0S2, GAA, GALNT14, GALNT5, GALNT8, GAMT, GAPDH, GAPT, GAS2L1, GAS6, GAS7, GATA1, GATA2, GATM, GBP5, GBP6, GBP7, GCAT, GCOM1, GCSAML, GDF7, GDPD5, GET1, GFOD2, GFPT2, GGA1, GGT1, GGTA1, GHRL, GIMAP4, GIPC3, GJB6, GJC2, GLB1L2, GLCCI1, GLDC, GLIPR1, GLIPR1L2, GLIS3, GLRA3, GLRX, GLRX5, GNA12, GNA15, GNAL, GNB2, GNG10, GNLY, GOLGA6L9, GOLGA8B, GOLGA8N, GOLGA8S, GOLM1, GON7, GPAT2, GPATCH11, GPM6A, GPR146, GPR15, GPR157, GPR162, GPR19, GPR27, GPR34, GPR55, GPR65, GPR75, GPR82, GPR84, GPT2, GRAMD1C, GRB10, GRHL1, GRIK4, GRINA, GRN, GSDMA, GSKIP, GSTM1, GSTM3, GSTP1, GTF2H2, GTSE1, GUCD1, GUCY1A1, GUCY1B1, GYPE, GZMA, GZMH, GZMK, GZMM, H1-0, H1-4, H2AC25, H2AC4, H2BC26, H3C3, H4C1, H4C11, H4C13, H4C2, H4C3, HACL2, HAGH, HAUS1, HAVCR1, HBB, HBD, HBEGF, HBG1, HBM, HBQ1, HCAR3, HDAC10, HDC, HDGF, HDGFL2, HDX, HEATR3, HEATR6, HEPACAM2, HEPH, HES4, HEY1, HFE, HHAT, HIC1, HIGD1A, HILPDA, HINT1, HIP1, HLA-C, HLA-DQA1, HLA-DQA2, HLA-DQB1, HLA-DQB2, HLA-DRB1, HLA-DRB5, HLA-G, HMBS, HMOX1, HORMAD1, HOXB3, HOXB4, HP, HPGD, HPRT1, HRK, HSF5, HSP90AA1, HSPA1A, HSPA1B, HSPE1, HSPG2, HTRA4, HYAL2, HYOU1, ICAM1, IDO1, IER3, IER5L, IFITM3, IFNLR1, IFT140, IGF2BP2, IGFBP2, IGFBP3, IGLL5, IGSF11, IKBIP, IL12RB2, IL13RA1, IL18RAP, IL1B, IL1R1, IL1R2, IL1RAP, IL1RN, IL23R, IL31RA, IL32, IL33R, IL3RA, IL5RA, IL9R, IMPA2, ING2, INHBB, INPP4B, IQCE, IQSEC3, IRAG1, IRAK1BP1, IRAK2, IRF6, IRF8, ISM1, ISOC1, ISOC2, ISYNA1, ITGA1, ITGA3, ITGA9, ITGAD, ITGAM, ITGB2, ITGB3, ITGB4, ITGB8, ITLN1, ITM2C, ITPA, ITSN1, JADE3, JAKMIP1, JAKMIP3, JAM3, JHY, JOSD2, JUN, JUNB, JUP, KANK1, KANSL1, KAZN, KBTBD3, KCNC4, KCNE1, KCNG1, KCNH2, KCNH8, KCNIP2, KCNK10, KCNK17, KCNMB4, KCNN4, KDM5C, KDM5D, KDM6A, KIAA0319, KIAA0513, KIAA1586, KIAA2013, KIF11, KIF16B, KIF18A, KIF19, KIF4A, KIR2DL3, KIR2DL4, KIR2DS4, KIR3DL2, KIT, KLC3, KLF1, KLHDC7B, KLHDC8B, KLHL23, KLHL25, KLHL33, KLRB1, KLRC1, KLRC2, KLRC3, KLRC4, KLRC4-KLRK1, KLRF1, KLRK1, KMT5C, KNDC1, KNL1, KRABD2, KREMEN1, KRT1, KRT5, KRT72, KRT73, KRT8, KYNU, LACTB2, LAIR2, LAMA2, LAP3, LASP1NB, LCN10, LDLR, LEAP2, LEKR1, LEP, LEPR, LFNG, LGALS1, LGALS2, LGALS9, LGALS9C, LGMN, LILRA4, LILRA5, LILRA6, LILRB2, LILRB4, LIMS2, LIN7A, LIPC, LIPN, LMNA, LMOD1, LOC102724594, LONRF2, LPAR1, LPAR3, LPAR6, LPL, LRFN2, LRG1, LRGUK, LRMDA, LRP3, LRP5, LRP6, LRRC23, LRRC25, LRRC37A, LRRC37A3, LRRC7, LRRC75A, LRRCC1, LRRN1, LRRN3, LSP1, LSS, LTA4H, LTB4R, LTBP2, LTF, LTK, LY96, LYNX1, LYPD2, LYVE1, MACC1, MACROD2, MADCAM1, MAEA, MAF, MANEA, MAP10, MAP1A, MAP1LC3A, MAP2, MAP2K3, MAP3K10, MAP3K13, MAP3K20, MAP3K6, MAP3K7CL, MAP7D2, MAPDA, MAPRE3, MARCHF2, MARCHF8, MARCKS, MASTL, MCC, MCEMP1, MCRIP2, MDGA1, MDM2, MERTK, METRN, MFN2, MFSD2A, MFSD2B, MGAM, MGAM2, MGAT3, MGMT, MICA, MICAL3, MICU3, MID2, MILR1, MINAR1, MKI67, MKNK1, MKRN1, MKRN3, MLC1, MMD, MME, MMEL1, MMP14, MMP25, MMP28, MMP8, MMP9, MOK, MON1B, MOXD1, MPC1, MPIG6B, MPZ, MPZL2, MPZL3, MRC1, MRC2, MRM1, MRPL22, MRPL47, MRPL50, MRPL54, MRPS21, MRPS6, MS4A14, MS4A2, MS4A3, MS4A7, MSR1, MSRB3, MT-ATP6, MT-CO2, MT-ND1, MT-ND3, MT-ND4, MT2A, MTCL1, MTHFR, MTLN, MTNAP1, MTRF1L, MUL1, MVB12B, MX1, MXRA7, MXRA8, MYADM, MYB, MYBBP1A, MYCL, MYH9, MYL4, MYL9, MYO10, MYO16, MYO1B, MYO1D, MYO1E, MYO3B, MYO5C, MYO6, MYO7A, MYO7B, MYOM1, MYOM2, MYZAP, MZB1, N4BP3, NAAA, NAALADL1, NAPSA, NAT14, NATD1, NAV3, NBEA, NBPF26, NBPF3, NBPF8, NCAPG, NCF1, NDN, NDST1, NDUFA5, NDUFAF4, NDUFB3, NDUFS4, NEB, NECAB2, NECTIN2, NEDD4L, NEGR1, NEK3, NEK6, NEO1, NETO1, NFE2L3, NFIB, NFIX, NFKB2, NFKBIA, NFXL1, NFYB, NHS, NHSL3, NIBAN2, NINJ2, NINL, NIPAL1, NIPSNAP3A, NKX3-1, NLRP2, NLRP3, NLRP6, NLRP7, NME3, NMRK1, NOC4L, NOD2, NOL3, NOTCH4, NPAS2, NPDC1, NPIPB13, NPIPB15, NPIPB2, NPR3, NPTXR, NQO2, NR2F6, NRBP2, NRCAM, NRIP3, NRN1, NRP1, NRXN1, NRXN3, NSG1, NSMF, NSUN7, NT5C3B, NT5DC3, NT5E, NTPCR, NTRK1, NUAK1, NUDT12, NUDT6, NUDT7, NUF2, NUGGC, OLFM1, OLFM4, OLIG1, OLIG2, OPLAH, OR2AK2, OR2I1, OR2L2, OR2L5, OR2W3, ORM1, OSBP2, OSBPL10, OSBPL1A, OSBPL5, OSBPL6, OVGP1, P2RX5, P2RY11, P2RY2, PADI2, PALLD, PAM, PANK1, PAQR6, PARD3B, PCBP3, PCDH1, PCDH9, PCDHGA10, PCDHGA11, PCDHGA5, PCDHGA6, PCDHGB4, PCDHGB6, PCGF3, PCGF6, PCMTD1, PCSK1N, PDCD1, PDE8B, PDE9A, PDGFC, PDGFRB, PDIA5, PDK4, PDLIM1, PDPR, PDZK1IP1, PEG10, PELI3, PERP, PEX6, PF4V1, PFAS, PFDN5, PGAM1, PGAP6, PGD, PGM2L1, PGM5, PHACTR1, PHACTR4, PHF24, PHLDB2, PHLDB3, PI16, PIAS3, PICK1, PIGC, PIGK, PIK3AP1, PIK3R3, PIM3, PITHD1, PIWIL4, PKD1L1, PKIG, PLA2G4C, PLA2G7, PLAG1, PLAU, PLB1, PLCH1, PLCXD1, PLD2, PLD3, PLD4, PLEC, PLEKHA6, PLEKHG5, PLEKHG7, PLEKHH2, PLGLB1, PLGLB2, PLIN4, PLIN5, PLK3, PLOD1, PLOD2, PLPP3, PLS1, PLVAP, PLXNA4, PLXND1, PM20D1, PMAIP1, PMFBP1, PNMA3, PNPLA1, PNPLA4, POC5, PODN, POLE2, POLR1D, POLR2G, POLR2J3, POLR2K, POLR3K, POMC, POR, POU2AF1, PPARGC1A, PPBP, PPDPF, PPFIA3, PPFIA4, PPFIBP1, PPIP5K2, PPM1F, PPM1H, PPM1J, PPM1N, PPP1R9A, PPP2R3A, PPP2R3C, PPP4R4, PRCD, PRDM5, PRDX5, PRDX6, PRELID2, PREX1, PRICKLE2, PRKAB2, PRKAR1B, PRKG1, PRKX, PRLR, PROCR, PROK2, PROS1, PROSER2, PRR29, PRSS21, PRSS23, PRSS33, PRSS57, PRUNE2, PRXL2A, PRXL2B, PSD4, PSRC1, PTAFR, PTCRA, PTGDR, PTGDR2, PTGDS, PTGER3, PTGES3, PTGIR, PTGR2, PTGS2, PTPN13, PTPRF, PTPRG, PTPRM, PTPRN2, PTPRS, PUDP, PVALB, PVR, QRICH2, QTGAL, RAB11FIP1, RAB11FIP5, RAB20, RAB34, RAB36, RAD51AP1, RAD51C, RAMP1, RANBP10, RAP1GAP, RARA, RASSF6, RBAK, RBFA, RBM11, RBM38, RBM44, RBPMS2, RCN1, RCN2, RCSD1, REELD1, REEP1, REEP6, RELB, RELL1, REPS2, RESF1, RETN, RFK, RGPD2, RGPD8, RGS1, RGS10, RGS5, RGS9, RHAG, RHBDD2, RHBDD3, RHD, RHEX, RHOB, RHOBTB1, RHOBTB3, RHOC, RILP, RIMS3, RNASE2, RNASE3, RNF11, RNF141, RNF150, RNF152, RNF175, RNF182, RNF212, RNF217, RNPEP, ROBO1, RORC, RPH3A, RPL10, RPL13, RPL23, RPL26, RPL27, RPL31, RPL35, RPL39, RPL41, RPL7, RPL9, RPP21, RPP25, RPS10, RPS15A, RPS17, RPS24, RPS27, RPS28, RPS29, RPS3A, RPS4X, RPS4Y1, RPS6KA2, RPS7, RRM2, RRP12, RRS1, RSL24D1, RSPH14, RSPH3, RTKN2, RTL8A, RTN1, RTN2, RUBCNL, RUNDC3A, RUNDC3B, RUSC2, RYR3, S100A10, S100A12, S100B, S100P, S1PR3, SACK1D, SACK1F, SACK1G, SALL2, SAMD10, SAMD12, SAPCD2, SARDH, SASH1, SAT1, SCAMP5, SCARA5, SCARB1, SCARF1, SCCPDH, SCGB3A1, SCIMP, SCN3A, SCN7A, SCN8A, SCN9A, SCOC, SCUBE3, SDC2, SDC4, SDK1, SDK2, SEC31B, SECTM1, SELENOK, SEMA3A, SEMA3C, SEMA6B, SEMA7A, SEMG1, SERPINB2, SERPINB8, SERPINB9, SERPINF1, SERPINF2, SERPING1, SERPINI1, SERTAD3, SETD9, SFRP5, SGCB, SGCD, SGCE, SGIP1, SGSM1, SH2B2, SH2D1A, SH2D1B, SH3PXD2A, SH3PXD2B, SH3RF3, SH3TC1, SH3TC2, SHCBP1, SHISA5, SHMT1, SHROOM1, SHROOM4, SHTN1, SIAH2, SIDT2, SIGLEC1, SIGLEC10, SIGLEC12, SIGLEC14, SIGLEC16, SIGLEC5, SIGLEC6, SIGLEC7, SIGLEC8, SIGLEC9, SIPA1, SIPA1L2, SIRAL2, SIRT6, SKAP2, SKIL, SLAMF1, SLAMF8, SLC12A3, SLC12A7, SLC14A1, SLC15A3, SLC16A14, SLC16A4, SLC18A2, SLC1A5, SLC1A7, SLC22A1, SLC22A16, SLC22A23, SLC22A4, SLC25A29, SLC26A8, SLC28A3, SLC29A1, SLC2A14, SLC2A3, SLC2A5, SLC2A6, SLC30A4, SLC31A1, SLC35A1, SLC35E2B, SLC35E3, SLC38A11, SLC38A5, SLC39A3, SLC45A3, SLC46A1, SLC48A1, SLC49A3, SLC4A1, SLC4A10, SLC4A4, SLC5A2, SLC60A1, SLC67A1, SLC68A1, SLC6A12, SLC6A19, SLC6A9, SLC71A2, SLC75A1, SLC7A11, SLC7A5, SLC7A8, SLFN14, SLITRK5, SMAD1, SMAP2, SMARCB1, SMC1A, SMCO4, SMG5, SMIM1, SMIM3, SMIM5, SMOX, SMPD2, SMPD3, SMPDL3A, SMTN, SNCA, SNED1, SNN, SNRPG, SNTG2, SNX21, SNX25, SNX4, SOBP, SOCS3, SORBS2, SORCS3, SOX13, SOX5, SPACA6, SPAG1, SPAG17, SPATA18, SPATA20, SPATA33, SPATA6L, SPATS2L, SPHK1, SPIB, SPINT1, SPMIP8, SPNS3, SPON1, SPON2, SPP1, SPRY1, SPRY3, SPTB, SPTBN5, SPTLC3, SPTSSB, SQLE, SRC, SRGAP2, SS18L2, SSBP3, ST14, ST18, ST3GAL6, ST6GALNAC1, ST6GALNAC2, ST6GALNAC4, STAB1, STAP1, STARD10, STEAP3, STON2, STOX1, STRADB, STS, STT3B, STXBP4, SULF2, SULT1A1, SULT1A2, SUOX, SUPT3H, SYCP2, SYCP2L, SYDE2, SYK, SYN3, SYNM, SYNPO, SYNPO2, SYT17, TACC3, TAF6L, TAF7, TAF9, TAF9B, TAFA1, TAFA2, TAGLN, TAMALIN, TAS1R3, TAS2R43, TBC1D12, TBC1D30, TBC1D4, TBKBP1, TBXA2R, TCAP, TCEAL4, TCF4, TCL1A, TCN1, TCN2, TDRD9, TDRP, TECPR1, TEK, TEKTIP1, TENM4, TET1, TEX30, TFCP2L1, TFPI, TFR2, TG, TGM3, THAP2, THAP9, THBS1, THEMIS2, THNSL2, THOC6, THSD7A, TIFA, TIFAB, TIMP1, TJP2, TLCD2, TLR2, TMA7, TMC4, TMEM120A, TMEM121B, TMEM126A, TMEM126B, TMEM143, TMEM156, TMEM164, TMEM169, TMEM176A, TMEM176B, TMEM177, TMEM200A, TMEM204, TMEM231, TMEM272, TMEM38A, TMEM45B, TMEM50B, TMEM51, TMEM79, TMEM9, TMEM98, TMIGD2, TMOD1, TMPRSS3, TMPRSS9, TMSB4Y, TMTC1, TMUB1, TNF, TNFAIP2, TNFAIP3, TNFRSF13B, TNFRSF21, TNFSF15, TNIP3, TNNT1, TNS1, TNS3, TOM1, TOMM34, TOP1MT, TOP2A, TOX, TP53I11, TPM1, TPPP3, TPST1, TRABD, TRAK2, TRAPPC2B, TRAPPC3L, TRIM40, TRIM45, TRIM58, TRIM59, TRIM64B, TRIM66, TRIM7, TRIM9, TRNP1, TRPC3, TRPC6, TRPM6, TSC22D3, TSHZ2, TSPAN5, TSPEAR, TSPYL5, TTC16, TTC24, TTC28, TTC33, TTC34, TTC9, TTLL4, TTLL7, TUBB6, TXLNG, TXNDC16, TXNRD2, U2AF1, UAP1L1, UBA1, UBASH3A, UBXN6, ULK4, UNC45B, UNC93B1, UPB1, UPF3A, USP10, USP9Y, UTS2, UTY, UVSSA, VANGL1, VASH1, VBP1, VENTX, VEPH1, VIM, VIPR1, VIPR2, VNN1, VRK1, VSIG10, VSIG4, VSTM1, VWA5A, VWCE, WASF3, WASHC1, WDR17, WDR41, WDR76, WDR81, WFIKKN1, WHRN, WIPI1, WLS, WNT5B, WWC2, WWP1, XAB2, XCL1, XCL2, XK, XKR9, XRCC2, XXYLT1, XYLB, YEATS4, ZBED8, ZBTB32, ZBTB42, ZBTB47, ZC3H12A, ZC3HAV1L, ZCCHC10, ZFP28, ZFP57, ZFX, ZFY, ZGRF1, ZMAT4, ZMYND15, ZNF100, ZNF107, ZNF117, ZNF132, ZNF135, ZNF138, ZNF14, ZNF154, ZNF155, ZNF16, ZNF19, ZNF208, ZNF213, ZNF229, ZNF253, ZNF256, ZNF257, ZNF300, ZNF334, ZNF33B, ZNF34, ZNF354A, ZNF366, ZNF396, ZNF418, ZNF429, ZNF442, ZNF461, ZNF469, ZNF470, ZNF471, ZNF486, ZNF502, ZNF506, ZNF525, ZNF532, ZNF548, ZNF557, ZNF582, ZNF600, ZNF606, ZNF607, ZNF610, ZNF626, ZNF641, ZNF658, ZNF66, ZNF665, ZNF667, ZNF677, ZNF681, ZNF683, ZNF703, ZNF71, ZNF710, ZNF714, ZNF727, ZNF737, ZNF749, ZNF761, ZNF763, ZNF774, ZNF787, ZNF80, ZNF804A, ZNF814, ZNF823, ZNF827, ZNF835, ZNF85, ZNF860, ZNF90, ZNG1B, ZNG1E, ZNG1F, ZNHIT3, ZNRF2, ZRSR2, ZSCAN18, ZSCAN23, ZSWIM5
Column: 41598_2020_62801_MOESM7_ESM.xlsx-Hgb_counts_included-GeneName
Caption: C1 and C2 with RZG and Globin-Zero, respectively (Supplementary Fig. S4 and Supplementary Table **S6**)  Supplementary Table S6

Paper: PMC7156519 (part 3 of 5)
